Paper: PMC10198153
Gene lists read by software from the paper's tables and supplementary files (Rummagene). Names were converted to human gene symbols, whatever the organism studied; row order is not kept.

Column: peerj-11-15410-s002.xlsx-Table_S2-Table_S2_All_associations_between_expression_levels_and_mutational_status_p_0_05
Caption: as mutations. We then calculated the mean number of mutations per gene and patient (**Table S1**)  Complete results of mutational profile (Table S1) as well as their comparison with expression levels (Table S2), and copy number variations (Table S3).Table S1. Mutational profile of all evaluated genes in CRC patients Table S2. All associations between expression levels and mutational status (p < 0.05)Table S3. All associations between copy number variations and mutational status (p < 0.05)  Click here for additional data file
Genes (30): ZNF536, SRRM2, ASPM, ACVR2A, UBR5, SYNE2, ADGRV1, ATP10A, FN1, ITPR3, DST, WDFY3, PCNT, GLI3, TENM2, FBN2, DNAH7, DNAH11, DLC1, RP1L1, MYH11, COL7A1, SPEN, DNAH8, MUC5B, HUWE1, DOCK3, CUX1, SLITRK5, FLNA

Column: peerj-11-15410-s002.xlsx-Table_S2-Unnamed_1
Genes (45): FLNB, COL7A1, ZNF536, ASPM, DNAH7, MYO15A, FN1, CUX1, NOTCH3, ZNF462, DNAH17, SPEG, ACVR2A, RP1L1, HSPG2, SZT2, SIPA1L3, TCHH, ADGRB3, TRIOBP, MYH11, BMPR2, ADGRV1, PTPRS, WDFY3, CELSR1, FBN3, LAMA2, SPEN, PCNT, DNAH1, CELSR2, UBR5, MUC5B, ATP10A, TENM2, BLTP1, ITPR3, PAPPA2, POLE, XIRP2, GLI3, TMEM132D, SRRM2, TRPM3

Column: peerj-11-15410-s002.xlsx-Table_S3-Table_S3_All_associations_between_copy_number_variations_and_mutational_status_p_0_05
Genes (9): FBN3, POLE, NOTCH3, CUX1, TMEM132D, ZNF462, PTPRS, TRPM3, SIPA1L3

Column: peerj-11-15410-s002.xlsx-Table_S3-Unnamed_1
Genes (12): ZNF536, PCNT, TMEM132D, FLNA, GLI3, CELSR2, HSPG2, PCDH15, CUX1, ASPM, SLITRK5, NOTCH3
